Gene lists read by software from the paper's tables and supplementary files (Rummagene). Names were converted to human gene symbols, whatever the organism studied; row order is not kept.

Genes (5): BIN1, LRRK2, MAPT, PRKN, SNCA
Column: v1.xml-Table_1-Gene

Paper: PMC13511882
